Paper: PMC11424006
Source: Rummagene, which extracts columns of genes from supplementary tables. Genes are given as human symbols even where the study used another organism, and not in the table's order.

Column: pbio.3002782.s008.xlsx-Table_S2-Gene_Symbol
Genes (615): ABCB9, ABCC4, ABCC5, ABCF1, ABHD12, ABI2, ACAT2, ACOT4, ACOT6, ACTR1B, ADD3, ADORA2B, ADRA2B, AFAP1, AGFG2, AGRN, AKAP10, AKIP1, AKT3, ALG5, ALKBH5, AMT, ANKIB1, ANKRD42, ANKS1A, AP3B2, APEH, AREL1, ARF4, ARHGAP27, ARHGEF12, ARHGEF7, ARL16, ARL17A, ARTN, ASB8, ASNSD1, ASPHD1, ATF7, ATN1, ATOX1, ATP2A1, ATP2A3, ATP5MC1, ATP5MC2, ATP6V1G2, ATP9A, AZGP1, B4GALNT1, BAG6, BANK1, BBS7, BCL2, BEND7, BICC1, BLK, BLTP3A, BMP4, BNIP3, BOC, BOLA2, BRD3, BRICD5, BTN2A2, BTN3A2, C2, CABYR, CACTIN, CALHM2, CALR, CAPG, CAPZA1, CBFA2T2, CC2D1B, CCDC137, CCDC152, CCDC157, CCDC17, CCDC171, CCDC43, CCDC50, CCDC71, CCDC78, CCDC88C, CCNB1IP1, CCND2, CDC42BPA, CDC42SE2, CDIP1, CDK18, CDK5RAP3, CDKN2AIP, CENPV, CENPW, CEP250, CHP1, CHRNB1, CILP2, CKAP2, CLIP1, CLN3, CNNM2, CNOT2, CNOT6L, COG4, COMMD7, COPA, COPS4, CORO7, COX4I2, COX6B1, CPEB1, CPSF4, CRACDL, CREB3L4, CRHR1, CTNNB1, CTNND1, CUBN, CYB561, CYP21A2, CYP39A1, CZIB, DAG1, DALRD3, DAND5, DCAKD, DCLK2, DDAH2, DDX6, DEPTOR, DERL3, DIDO1, DIP2A, DMTN, DNAAF9, DNMT3B, DRC12, DRC2, DSTYK, DTX4, DUSP15, DYDC2, DYRK1B, E2F1, EEF1AKMT2, EFL1, EGFR, EIF3C, EIF4EBP1, ENTPD6, ENTREP3, EPB41L1, EPHX2, ERAL1, ERBB3, ERCC6, ERICH2, EVI2A, EXOC3, FADS1, FADS3, FAM111A, FAM120B, FAM167A, FARP2, FARSA, FASTKD5, FBXO34, FBXW8, FDFT1, FGL2, FKBP11, FLT4, FMNL1, FNIP1, FNIP2, FOXN2, FOXO3, FOXRED1, FSCN2, FTO, FTSJ3, G6PC3, GALK2, GAREM2, GATAD1, GATAD2A, GCAT, GDF5, GIGYF1, GINM1, GKAP1, GNG7, GOLGA6L9, GOSR2, GPATCH1, GPNMB, GPR75, GPRC5B, GRN, GTF2H4, GUK1, H1-2, H1-7, H2AC6, H2BC5, H3C6, HAPLN4, HARS1, HARS2, HAUS4, HAUS8, HEATR3, HEY2, HFE, HINT3, HLA-B, HLA-C, HLA-DQA1, HLA-DQA2, HLA-DQB1, HLA-DQB2, HLA-DRA, HLA-DRB1, HLA-DRB5, HLA-G, HM13, HSD3B7, HSPA1L, HTR1D, HTR2B, IDH3A, IGFBP3, IK, INA, INO80E, IPPK, ITIH4, JMJD7, KANK2, KANSL1, KBTBD2, KCNJ12, KCTD15, KDM2B, KIAA1614, KIAA2012, KIF2C, KIF3B, KIFC2, KLHDC8B, KMT2B, KMT5A, KNOP1, KPNB1, L3HYPDH, L3MBTL3, LARP6, LASP1NB, LAT, LATS1, LAYN, LIMD2, LIMK2, LIN54, LIN7C, LLGL1, LRRC20, LRRC28, LRRC37A, LRRC37A2, LRRC8A, LRRD1, LSM12, LUZP1, LY6G5B, LY6G6C, LYRM7, MAP1B, MAP1LC3A, MAPK3, MAPT, MC1R, MCM4, MCPH1, MECR, MEPCE, METRN, MFAP2, MICA, MICALL1, MICU1, MINDY1, MMP24, MMP24OS, MNT, MPHOSPH9, MRC2, MRPL43, MSH5, MST1, MTMR11, MTMR2, MTOR, MYCL, MYF6, MYH7B, MYLK2, MYO15A, MYO18A, NAGS, NAP1L5, NBEAL2, NBR1, NCKIPSD, NDUFAF3, NEK4, NELFA, NEURL3, NF1, NFATC2IP, NFATC4, NISCH, NLRC4, NME4, NMT1, NOA1, NOL4L, NPC1, NPIPA1, NPIPA2, NPIPA5, NPIPB6, NPIPB7, NPIPB9, NPLOC4, NSF, NT5C2, NTAN1, NTN4, NUFIP2, NUP42, NUP43, NUPR1, NYAP1, OAZ1, OCIAD1, OGFOD2, OMG, ORMDL1, P4HA2, P4HA3, P4HTM, PAK1, PAM16, PAN3, PANX2, PAQR6, PARPBP, PATZ1, PAWR, PCDHA10, PCDHA13, PCDHA4, PCDHA7, PCDHA8, PCGF6, PCNT, PDCD11, PDCD6IP, PDHB, PDXDC1, PEAK3, PERM1, PFAS, PFN4, PGPEP1, PICK1, PIK3CD, PILRA, PILRB, PIP4K2A, PITPNM2, PLA2G4B, PLA2G7, PLEKHB2, PLEKHM1, PLS1, PODXL2, POLA2, POLR2F, POR, PPFIA1, PPIA, PPP2R2D, PPP3CC, PPP4R1, PPT2, PRDX1, PRIM1, PRKAG2, PRR13, PRXL2B, PSMB5, PSMC5, PSORS1C1, PTGFRN, PTTG1IP, PUS10, QRICH1, RAB11FIP4, RAB24, RAB33B, RABGAP1, RAET1G, RALY, RAP1A, RASA1, RBBP5, RBM23, RECQL4, REST, RETREG3, REV3L, RFT1, RFTN2, RHEBL1, RILPL2, RMC1, RND2, RNF123, RNF185, RNF215, RNF39, RNF40, RPA3, RPF2, RPIA, RPL10A, RPL13, RPL15, RPS18, RPS20, RPS26, RPS6KL1, RRP12, RSBN1L, RSPO2, RSPO3, RTN4RL2, RUNX2, S100PBP, SAP25, SCAP, SCMH1, SCUBE2, SERPINI1, SF3B1, SFI1, SFMBT1, SGO2, SGSH, SH2B2, SH2D7, SHBG, SLC16A14, SLC16A8, SLC26A1, SLC2A12, SLC2A5, SLC33A2, SLC35D4, SLC35E4, SLC35G5, SLC43A3, SLC44A5, SLC45A3, SLC5A11, SLC5A5, SLC68A1, SLFNL1, SMARCAL1, SMIM43, SNF8, SNRK, SNRPC, SNX31, SOX15, SOX7, SP1, SP4, SP7, SPACDR, SPAG4, SPARC, SPATA13, SPATA4, SPEF1, SPIRE2, SPPL2C, SPTY2D1, SRA1, SREBF2, SRP19, SRR, STIMATE, STON2, STRADA, STX4, STX6, STYXL1, SULT1A1, SULT1A2, SUOX, SYT14, SYT5, TAF4, TAGLN3, TANC1, TAP1, TAPBP, TARBP2, TCN2, TES, TESC, TESK2, TEX9, TFDP2, TGOLN2, THAP9, THNSL1, TICAM2, TIE1, TMCC2, TMCO6, TMEM127, TMEM165, TMEM41B, TMEM9B, TMX4, TNFRSF14, TNFRSF19, TNNC1, TNPO2, TONSL, TRABD, TRIM32, TRIM63, TRIOBP, TRIT1, TRPC1, TRPC4AP, TSC22D4, TSPAN10, TTC16, TTC19, TTC34, TTLL6, TUBG2, TUFM, TWNK, UBE2Z, UBOX5, UCKL1, UCP2, ULBP2, UMAD1, UQCC1, UROS, USE1, USP13, USP17L7, UTP25, VARS1, VARS2, VASN, VAT1, VCAN, VMA12, VMP1, VPS16, VPS9D1, WASHC3, WDR12, WDR55, WDR6, WDR90, WNT10B, YPEL1, ZBTB32, ZCWPW1, ZFTRAF1, ZGRF1, ZHX2, ZIC4, ZKSCAN2, ZMAT2, ZMYND12, ZNF142, ZNF184, ZNF23, ZNF276, ZNF337, ZNF391, ZNF436, ZNF506, ZNF577, ZNF639, ZNF680, ZNF696, ZNF768, ZNF786, ZSCAN9, ZSWIM7

Column: pbio.3002782.s008.xlsx-Table_S2-Gene_Ensembl_ID
Genes (616): ABCB9, ABCC4, ABCC5, ABCF1, ABHD12, ABI2, ACAT2, ACOT4, ACOT6, ACTR1B, ADD3, ADORA2B, ADRA2B, AFAP1, AGFG2, AGRN, AKAP10, AKIP1, AKT3, ALG5, ALKBH5, AMT, ANKIB1, ANKRD42, ANKS1A, AP3B2, APEH, AREL1, ARF4, ARHGAP27, ARHGEF12, ARHGEF7, ARL16, ARL17A, ARTN, ASB8, ASNSD1, ASPHD1, ATF7, ATN1, ATOX1, ATP2A1, ATP2A3, ATP5MC1, ATP5MC2, ATP6V1G2, ATP9A, AZGP1, B4GALNT1, BAG6, BANK1, BBS7, BCL2, BEND7, BICC1, BLK, BLTP3A, BMP4, BNIP3, BOC, BOLA2, BRD3, BRICD5, BTN2A2, BTN3A2, C2, CABYR, CACTIN, CALHM2, CALR, CAPG, CAPZA1, CBFA2T2, CC2D1B, CCDC137, CCDC152, CCDC157, CCDC17, CCDC171, CCDC43, CCDC50, CCDC71, CCDC78, CCDC88C, CCNB1IP1, CCND2, CDC42BPA, CDC42SE2, CDIP1, CDK18, CDK5RAP3, CDKN2AIP, CENPV, CENPW, CEP250, CHP1, CHRNB1, CILP2, CKAP2, CLIP1, CLN3, CNNM2, CNOT2, CNOT6L, COG4, COMMD7, COPA, COPS4, CORO7, COX4I2, COX6B1, CPEB1, CPSF4, CRACDL, CREB3L4, CRHR1, CTNNB1, CTNND1, CUBN, CYB561, CYP21A2, CYP39A1, CZIB, DAG1, DALRD3, DAND5, DCAKD, DCLK2, DDAH2, DDX6, DEPTOR, DERL3, DIDO1, DIP2A, DMTN, DNAAF9, DNMT3B, DRC12, DRC2, DSTYK, DTX4, DUSP15, DYDC2, DYRK1B, E2F1, EEF1AKMT2, EFL1, EGFR, EIF3C, EIF4EBP1, ENTPD6, ENTREP3, EPB41L1, EPHX2, ERAL1, ERBB3, ERCC6, ERICH2, EVI2A, EXOC3, FADS1, FADS3, FAM111A, FAM120B, FAM167A, FARP2, FARSA, FASTKD5, FBXO34, FBXW8, FDFT1, FGL2, FKBP11, FLT4, FMNL1, FNIP1, FNIP2, FOXN2, FOXO3, FOXRED1, FSCN2, FTO, FTSJ3, G6PC3, GALK2, GAREM2, GATAD1, GATAD2A, GCAT, GDF5, GIGYF1, GINM1, GKAP1, GNG7, GOLGA6L9, GOSR2, GPATCH1, GPNMB, GPR75, GPRC5B, GRN, GTF2H4, GUK1, H1-2, H1-7, H2AC6, H2BC5, H3C6, HAPLN4, HARS1, HARS2, HAUS4, HAUS8, HEATR3, HEY2, HFE, HINT3, HLA-B, HLA-C, HLA-DQA1, HLA-DQA2, HLA-DQB1, HLA-DQB2, HLA-DRA, HLA-DRB1, HLA-DRB5, HLA-G, HM13, HSD3B7, HSPA1L, HTR1D, HTR2B, IDH3A, IGFBP3, IK, INA, INO80E, IPPK, ITIH4, JMJD7, KANK2, KANSL1, KBTBD2, KCNJ12, KCTD15, KDM2B, KIAA1614, KIAA2012, KIF2C, KIF3B, KIFC2, KLHDC8B, KMT2B, KMT5A, KNOP1, KPNB1, L3HYPDH, L3MBTL3, LARP6, LASP1NB, LAT, LATS1, LAYN, LIMD2, LIMK2, LIN54, LIN7C, LLGL1, LOC124904411, LRRC20, LRRC28, LRRC37A, LRRC37A2, LRRC8A, LRRD1, LSM12, LUZP1, LY6G5B, LY6G6C, LYRM7, MAP1B, MAP1LC3A, MAPK3, MAPT, MC1R, MCM4, MCPH1, MECR, MEPCE, METRN, MFAP2, MICA, MICALL1, MICU1, MINDY1, MMP24, MMP24OS, MNT, MPHOSPH9, MRC2, MRPL43, MSH5, MST1, MTMR11, MTMR2, MTOR, MYCL, MYF6, MYH7B, MYLK2, MYO15A, NAGS, NAP1L5, NBEAL2, NBR1, NCKIPSD, NDUFAF3, NEK4, NELFA, NEURL3, NF1, NFATC2IP, NFATC4, NISCH, NLRC4, NME4, NMT1, NOA1, NOL4L, NPC1, NPIPA1, NPIPA2, NPIPA5, NPIPB12, NPIPB6, NPIPB7, NPIPB9, NPLOC4, NSF, NT5C2, NTAN1, NTN4, NUFIP2, NUP42, NUP43, NUPR1, NYAP1, OAZ1, OCIAD1, OGFOD2, OMG, ORMDL1, P4HA2, P4HA3, P4HTM, PAK1, PAM16, PAN3, PANX2, PAQR6, PARPBP, PATZ1, PAWR, PCDHA10, PCDHA13, PCDHA4, PCDHA7, PCDHA8, PCGF6, PCNT, PDCD11, PDCD6IP, PDHB, PDXDC1, PEAK3, PERM1, PFAS, PFN4, PGPEP1, PICK1, PIK3CD, PILRA, PILRB, PIP4K2A, PITPNM2, PLA2G4B, PLA2G7, PLEKHB2, PLEKHM1, PLS1, PODXL2, POLA2, POLR2F, POR, PPFIA1, PPIA, PPP2R2D, PPP3CC, PPP4R1, PPT2, PRDX1, PRIM1, PRKAG2, PRR13, PRXL2B, PSMB5, PSMC5, PSORS1C1, PTGFRN, PTTG1IP, PUS10, QRICH1, RAB11FIP4, RAB24, RAB33B, RABGAP1, RAET1G, RALY, RAP1A, RASA1, RBBP5, RBM23, RECQL4, REST, RETREG3, REV3L, RFT1, RFTN2, RHEBL1, RILPL2, RMC1, RND2, RNF123, RNF185, RNF215, RNF39, RNF40, RPA3, RPF2, RPIA, RPL10A, RPL13, RPL15, RPS18, RPS20, RPS26, RPS6KL1, RRP12, RSBN1L, RSPO2, RSPO3, RTN4RL2, RUNX2, S100PBP, SAP25, SCAP, SCMH1, SCUBE2, SERPINI1, SF3B1, SFI1, SFMBT1, SGO2, SGSH, SH2B2, SH2D7, SHBG, SLC16A14, SLC16A8, SLC26A1, SLC2A12, SLC2A5, SLC33A2, SLC35D4, SLC35E4, SLC35G5, SLC43A3, SLC44A5, SLC45A3, SLC5A11, SLC5A5, SLC68A1, SLFNL1, SMARCAL1, SMIM43, SNF8, SNRK, SNRPC, SNX31, SOX15, SOX7, SP1, SP4, SP7, SPACDR, SPAG4, SPARC, SPATA13, SPATA4, SPEF1, SPIRE2, SPPL2C, SPTY2D1, SRA1, SREBF2, SRP19, SRR, STIMATE, STON2, STRADA, STX4, STX6, STYXL1, SULT1A1, SULT1A2, SUOX, SYT14, SYT5, TAF4, TAGLN3, TANC1, TAP1, TAPBP, TARBP2, TCN2, TES, TESC, TESK2, TEX9, TFDP2, TGOLN2, THAP9, THNSL1, TICAM2, TIE1, TMCC2, TMCO6, TMEM127, TMEM165, TMEM41B, TMEM9B, TMX4, TNFRSF14, TNFRSF19, TNNC1, TNPO2, TONSL, TRABD, TRIM32, TRIM63, TRIOBP, TRIT1, TRPC1, TRPC4AP, TSC22D4, TSPAN10, TTC16, TTC19, TTC34, TTLL6, TUBG2, TUFM, TWNK, UBE2Z, UBOX5, UCKL1, UCP2, ULBP2, UMAD1, UQCC1, UROS, USE1, USP13, USP17L7, UTP25, VARS1, VARS2, VASN, VAT1, VCAN, VMA12, VMP1, VPS16, VPS9D1, WASHC3, WDR12, WDR55, WDR6, WDR90, WNT10B, YPEL1, ZBTB32, ZCWPW1, ZFTRAF1, ZGRF1, ZHX2, ZIC4, ZKSCAN2, ZMAT2, ZMYND12, ZNF142, ZNF184, ZNF23, ZNF276, ZNF337, ZNF391, ZNF436, ZNF506, ZNF577, ZNF639, ZNF680, ZNF696, ZNF768, ZNF786, ZSCAN9, ZSWIM7

Column: pbio.3002782.s010.xlsx-Table_S4-Gene_Symbol
Genes (1298): AARSD1, ABCB9, ABCC4, ABCC5, ABCF1, ABCF2, ABHD12, ABHD15, ABHD16A, ABI2, ABI3BP, ABL2, ACADVL, ACAT2, ACBD6, ACOT2, ACOT4, ACOT6, ACP2, ACSS2, ACTR1A, ACTR1B, ACTR3B, ACTR5, ACVR2A, ADCK2, ADD3, ADISSP, ADORA2B, ADRA2B, AFF1, AGFG2, AGMO, AGRN, AKAP10, AKIP1, AKIRIN2, AKR1A1, ALG5, ALKBH5, ALPK1, ALX4, AMDHD2, AMH, AMT, ANKAR, ANKIB1, ANKRD36, ANKRD42, ANKS1A, ANXA2R, AOC2, AP3B2, APBB1IP, APEH, APOBR, AREL1, ARF4, ARHGAP12, ARHGAP27, ARHGAP39, ARHGEF7, ARIH2, ARL16, ARL17A, ARL3, ARL4D, ARMC7, ARMH2, ARMH3, ARMS2, ARPC5, ARTN, ARV1, ARVCF, ASB13, ASB8, ASGR1, ASNSD1, ASPHD1, ASXL1, ATAD2B, ATAD5, ATE1, ATF7, ATG5, ATN1, ATOX1, ATP2A1, ATP2A3, ATP2B1, ATP5MC1, ATP5MC2, ATP5MK, ATP6V1G2, ATP9A, AZGP1, B3GALT4, B3GAT3, B4GALNT1, B4GALT2, BAG6, BAHCC1, BAIAP3, BANK1, BATF3, BBC3, BBS7, BCL2, BCL2L1, BEND5, BEND7, BICC1, BICD1, BLTP1, BLTP3A, BMP4, BNIP3, BOC, BOLA2, BORCS6, BRD2, BRD3, BRICD5, BRSK2, BTBD18, BTBD19, BTN1A1, BTN2A2, BTN3A2, BTN3A3, BTNL2, C1orf159, C21orf91, C22orf23, C22orf31, C3orf62, C4B, C4orf46, C5orf34, C8orf82, CABIN1, CABLES2, CABYR, CACTIN, CALHM2, CALR, CAMKV, CAMTA1, CAPG, CAPN1, CAPZA1, CARF, CASP5, CASTOR1, CBFA2T2, CC2D1A, CC2D1B, CCDC137, CCDC152, CCDC157, CCDC17, CCDC171, CCDC43, CCDC71, CCDC88C, CCDC90B, CCM2, CCN6, CCNB1IP1, CCNC, CCND2, CD300A, CDC20, CDC42BPA, CDC42SE2, CDC50B, CDH11, CDH26, CDHR2, CDK18, CDK2AP1, CDK5RAP3, CDKN2AIP, CDKN2C, CELSR2, CENPE, CENPV, CENPW, CEP250, CFAP119, CFAP68, CFAP74, CHIC2, CHMP1A, CHMP6, CHP1, CHRNB1, CHST10, CHST12, CIAO1, CIB2, CILP2, CIPC, CISD2, CKAP2, CKB, CLCNKB, CLN3, CLOCK, CLSTN1, CLYBL, CMTR2, CNIH4, CNNM2, CNOT6L, CNOT9, CNPY4, CNTN2, COBL, COG4, COG8, COMMD7, COPA, COPS4, COPS6, CORO1C, CORO6, CORO7, COX4I2, COX6B1, CPEB1, CPSF3, CPSF4, CRACDL, CRACR2A, CREB3L4, CREBL2, CRHR1, CRTAC1, CRYAB, CRYBA1, CSH2, CSKMT, CSNK2B, CSPG5, CTNNB1, CTNND1, CTPS1, CTSB, CUBN, CYB561, CYP21A2, CYP27A1, CYP2J2, CYP39A1, CYP46A1, CYP51A1, CZIB, DAB2IP, DAG1, DALRD3, DAND5, DAPK3, DBNDD1, DCAKD, DCC, DCLK2, DDAH2, DDX11, DDX19B, DDX46, DDX6, DEAF1, DEFB134, DEGS2, DENND5A, DERL3, DESI1, DHX32, DHX8, DIP2A, DIP2C, DLGAP3, DLL1, DMRT3, DMTN, DNAAF9, DNAJC2, DNAJC5, DNMT3B, DOC2A, DRAXIN, DRC12, DRC2, DSCAML1, DSTYK, DUSP15, DUSP19, DYDC2, DYNLL1, DYRK1B, E2F1, E2F5, ECH1, ECSIT, EDEM2, EEF1AKMT2, EEF1G, EEF2, EFCAB5, EFEMP1, EFL1, EGFR, EGLN2, EHMT2, EIF2AK1, EIF2AK3, EIF3C, EIF3CL, EIF4A1, EIF4E2, EIF4EBP1, EIF4EBP3, EIF6, ELF2, ELL, EMC1, EMCN, EML3, ENDOD1, ENKUR, ENTPD6, ENTREP3, EPB41L1, EPB41L5, EPHX1, EPHX2, EPS15, ERBB3, ERCC6, ERCC6L2, ESPL1, ESRRA, ESYT3, ETV7, EVI2A, EXOC3, EXOC3L4, FADS1, FADS2, FAM111A, FAM117B, FAM120AOS, FAM120B, FAM131C, FAM167A, FAM178B, FAM221A, FANCA, FANK1, FARP2, FARSA, FASTKD5, FBLN7, FBXL2, FBXL22, FBXO31, FBXW7, FBXW8, FCHO2, FDFT1, FDXACB1, FGD6, FGF11, FGF17, FGFRL1, FHIP2B, FKBP11, FKBP1A, FKBPL, FMC1, FMNL1, FNIP1, FNIP2, FOCAD, FOXN2, FOXN4, FOXO3, FOXRED1, FPGS, FRAT1, FRAT2, FRMD8, FSCN2, FTO, FTSJ3, FURIN, FXYD2, FXYD5, FZD7, G6PC3, GAL3ST2, GALK2, GALNT2, GALR3, GANAB, GATAD1, GATAD2A, GCAT, GDF5, GDPD3, GIGYF1, GINM1, GINS1, GJC3, GK5, GKAP1, GLB1L3, GLCCI1, GLI4, GLMP, GLT8D1, GNA13, GNB4, GNPTAB, GOLGA6L9, GOSR2, GPATCH1, GPNMB, GPR135, GPR55, GPR75, GPRC5B, GPT, GPX3, GRM1, GRN, GTF2A1, GTF2H4, GTF3C4, GTPBP3, GUK1, H1-0, H1-2, H1-7, H2AC6, H2BC11, H2BC5, H3C6, HAPLN4, HARS1, HARS2, HAUS4, HAUS8, HCRT, HEATR3, HELZ, HES7, HEY2, HFE, HGS, HHIP, HID1, HINT1, HINT3, HIP1R, HLA-B, HLA-C, HLA-DQA1, HLA-DQA2, HLA-DQB1, HLA-DQB2, HLA-DRA, HLA-DRB1, HLA-DRB5, HLA-G, HMOX2, HOOK2, HOXB2, HOXB3, HPGDS, HPR, HSD3B7, HSPA1L, HTR1D, HTR2B, HTRA3, HYAL2, HYAL3, IFNE, IFT27, IFT88, IGFBP3, IHO1, IK, IL17RD, IL17REL, IL23A, IL25, IL34, INA, INHBC, INKA1, INO80, INO80E, INPP5F, INTS5, IP6K2, IPPK, ITGA1, ITGA3, ITGB5, ITIH4, ITPKC, ITPRIPL1, JAK1, JKAMP, JMJD7, JSRP1, KANK2, KANSL1, KATNA1, KBTBD2, KCNJ12, KCNJ3, KCNK4, KCTD13, KCTD15, KCTD20, KCTD3, KDELR3, KDM4B, KIAA1586, KIAA1614, KIF2C, KIF3A, KIF3B, KIFC2, KL, KLF1, KLHDC1, KLHDC8A, KLHDC8B, KLHL17, KLHL7, KMT2B, KMT5A, KMT5B, KNOP1, KPNB1, KRTAP5-5, KRTCAP2, KTN1, L3HYPDH, L3MBTL3, LAMC1, LAMTOR4, LARP6, LASP1NB, LAT, LATS1, LAYN, LEMD3, LGALS13, LHPP, LIMD2, LIMK2, LIN28B, LIN54, LIN7C, LLGL1, LMBR1L, LMF1, LONRF2, LRCH4, LRRC14, LRRC20, LRRC37A, LRRC37A2, LRRD1, LSM12, LTBP1, LUZP1, LY6G5B, LY6G6C, LYPD1, M6PR, MAD2L2, MADD, MAP1B, MAP1LC3A, MAP2K7, MAP4K4, MAPK11, MAPK3, MAPKBP1, MAPRE1, MAPT, MARK1, MAT1A, MBD3, MBLAC2, MC1R, MCM3AP, MCM4, MCPH1, MCU, MDC1, MDN1, MEAF6, MECR, MED13, MED19, MED8, MEF2C, MEI4, MEIKIN, MEIS3, MEMO1, MEPCE, MFAP2, MGA, MGARP, MGST2, MGST3, MICA, MICALL1, MICU1, MIF4GD, MINDY1, MINDY4B, MKNK2, MLLT10, MMACHC, MMEL1, MMP21, MMP24OS, MMUT, MN1, MNT, MOG, MOS, MOV10L1, MPDU1, MPHOSPH6, MPHOSPH9, MPP2, MRC2, MRNIP, MRPL1, MRPL20, MRPL21, MRPL43, MRPL48, MRPL55, MRPL9, MRPS21, MSH5, MSH6, MSRB3, MST1, MST1R, MSX1, MTF1, MTFP1, MTMR11, MTMR2, MTMR3, MTMR9, MTOR, MTUS1, MUC1, MUC4, MUTYH, MYADML2, MYBPHL, MYCL, MYG1, MYH15, MYLK2, MYO15A, MYO18A, MYO9B, NAB1, NADK2, NAGS, NAP1L5, NBEAL2, NBR1, NCAPG2, NCKIPSD, NCOR1, NDST2, NDUFA2, NDUFAF3, NECTIN3, NEFM, NEK10, NEK4, NEU1, NEUROG2, NF1, NFATC2IP, NFATC3, NFATC4, NFIA, NFS1, NHLH1, NICN1, NINL, NKIRAS1, NLRC4, NME4, NMT1, NOA1, NOB1, NOC2L, NOL4, NOL4L, NOP14, NPC1, NPEPPS, NPFF, NPIPA1, NPIPA2, NPIPA5, NPIPB13, NPIPB6, NPIPB7, NPIPB9, NPLOC4, NR1H3, NR4A2, NSF, NSRP1, NT5C2, NT5C3A, NTAN1, NUB1, NUBP2, NUFIP2, NUP42, NUP43, NUPR1, NYAP1, OCIAD1, OGFOD2, OIT3, OMG, ORC4, ORMDL1, OSBPL1A, OSBPL6, OSGIN1, OXTR, P4HA2, P4HA3, P4HTM, PABPC1, PACS1, PAGR1, PAK1, PAM16, PAPOLG, PARD6B, PARP8, PARPBP, PATZ1, PAWR, PBX2, PBX3, PCDHA1, PCDHA10, PCDHA13, PCDHA2, PCDHA3, PCDHA4, PCDHA7, PCDHA8, PCDHB8, PCDHGA5, PCDHGB2, PCGF6, PCK2, PCNT, PCOLCE, PDCD10, PDCD11, PDCD6IP, PDE8B, PDXDC1, PEAK3, PERM1, PEX16, PFAS, PFN4, PGPEP1, PHF20, PHLPP2, PIAS4, PICK1, PIGL, PIGS, PIK3CD, PIK3IP1, PILRA, PILRB, PIP4K2A, PISD, PITPNM2, PIWIL2, PKDCC, PLA2G4B, PLA2G7, PLAG1, PLCD4, PLEKHA1, PLEKHB2, PLEKHF2, PLEKHM1, PLEKHN1, PLS1, PODXL2, POLA2, POLDIP2, POLE3, POLN, POLR2B, POLR2F, POLR2G, POLR2J2, POR, PPFIA1, PPIA, PPIL2, PPIL4, PPM1A, PPP1R18, PPP2CA, PPP2R3A, PPP3CC, PPP4C, PPP4R1, PPP4R3A, PRDX1, PREX2, PRIM1, PRKAR2A, PRMT1, PROCA1, PROCR, PROK1, PROSER3, PRR13, PRR14L, PRR15L, PRSS3, PRXL2B, PSMA3, PSMB5, PSMC3, PSMC3IP, PSMC5, PSMD1, PSORS1C1, PSORS1C2, PTGDR2, PTGFRN, PTK2, PTPA, PTPN13, PTPN3, PTTG1IP, PUS10, PUSL1, PVRIG, PXK, QRICH1, RAB1A, RAB24, RAB3B, RAB40B, RAB5C, RABEP1, RABEP2, RABGAP1, RAD21, RADIL, RAET1E, RAET1G, RAP1A, RARS2, RASA1, RASA4B, RAVER2, RBBP5, RBM23, RBM39, RBM48, RBP7, RECQL4, RELN, REST, RETREG3, RETSAT, REV3L, RFT1, RFTN2, RFX7, RFXANK, RGS9BP, RHEBL1, RHPN2, RILPL2, RMC1, RNASEH2B, RND2, RNF11, RNF111, RNF123, RNF175, RNF185, RNF215, RNF227, RNF34, RNF39, RNF40, RNFT2, RPA3, RPIA, RPL10A, RPL13, RPL15, RPL23A, RPRML, RPS18, RPS20, RPS26, RPS27, RPS6KA1, RPS6KL1, RPUSD2, RRP12, RSPO2, RSPO3, RTBDN, RUMY2, RUNX1T1, RUNX2, S100PBP, SAE1, SAP25, SAPCD1, SAR1B, SBNO1, SCAP, SCARB2, SCG2, SCMH1, SCUBE2, SDHB, SEC14L2, SECISBP2L, SEMA4C, SEMA4G, SENP3, SEPTIN1, SEPTIN11, SERHL2, SERPINI1, SERPINI2, SETD1A, SETD2, SETDB2, SF3A1, SF3B1, SF3B3, SFI1, SFMBT1, SH2B1, SH2B2, SH2D7, SHBG, SHISA5, SHKBP1, SHPRH, SIGLEC11, SKP2, SLC12A5, SLC16A10, SLC16A14, SLC16A8, SLC17A9, SLC18A3, SLC25A24, SLC25A30, SLC26A1, SLC26A11, SLC27A3, SLC27A5, SLC27A6, SLC2A12, SLC33A2, SLC35A4, SLC35D4, SLC35G5, SLC35G6, SLC39A1, SLC39A12, SLC39A4, SLC43A2, SLC43A3, SLC44A3, SLC4A11, SLC4A7, SLC4A9, SLC5A11, SLC60A2, SLC68A1, SLC7A7, SLC9B1, SLF1, SLFNL1, SMARCAL1, SMCR8, SMG6, SMG7, SMPDL3B, SNAI1, SNAPC2, SNAPIN, SNF8, SNRPC, SNX11, SNX31, SNX7, SOCS6, SOX15, SP1, SP4, SP7, SPACDR, SPATA2, SPATA33, SPDYE3, SPDYE6, SPEF1, SPINK8, SPIRE2, SPMIP2, SPOUT1, SPPL2C, SPPL3, SPTY2D1, SQSTM1, SRA1, SRCAP, SREBF2, SRP19, SRR, SRRM3, SRRT, SRSF9, SSH2, STAB1, STAG3, STBD1, STIMATE, STK17A, STK31, STOM, STON2, STRADA, STX1B, STX4, STX6, STYXL1, SUFU, SUGP1, SULT1A1, SULT1A2, SULT1A3, SUOX, SUPT6H, SUSD1, SYNJ1, SYT14, TAGLN2, TAGLN3, TAOK2, TAPBP, TARBP2, TARS2, TBC1D24, TBC1D2B, TBL1XR1, TBX6, TCF19, TCF7L1, TCFL5, TCHP, TCN2, TDRD12, TDRD5, TENT4B, TES, TESC, TESK2, TET1, TEX9, TFDP2, TFR2, TGIF2, TGOLN2, THAP4, THAP9, THNSL1, THSD1, TICAM2, TIE1, TIRAP, TLR2, TLR5, TM6SF2, TMC1, TMCC2, TMCO6, TMEM102, TMEM106A, TMEM120A, TMEM125, TMEM127, TMEM165, TMEM179, TMEM185B, TMEM219, TMEM258, TMEM41B, TMEM60, TMEM69, TMEM81, TMX4, TNFRSF14, TNNC1, TNPO1, TNPO2, TNXB, TONSL, TPCN2, TPX2, TRABD, TRABD2B, TRAF4, TRANK1, TRAPPC1, TRAPPC3, TREH, TRIM21, TRIM63, TRIM8, TRIOBP, TRIT1, TRMT11, TRMT61A, TRMU, TRPC1, TRPC4AP, TRPS1, TSC22D4, TSPAN10, TSPOAP1, TSSK6, TTC16, TTC19, TTC34, TTC39A, TTLL4, TTLL6, TTLL9, TUBA1B, TUBG1, TUBG2, TUFM, TUFT1, TWNK, TXNL4B, UBAP2L, UBE2D3, UBE2Q2, UBE2R2, UBE2Z, UBOX5, UBXN2A, UBXN2B, UCHL3, UCKL1, UCN2, UCP2, UFSP1, ULBP2, UMAD1, UMPS, UPK1A, UQCC1, UROS, USO1, USP13, USP16, USP37, USP4, UTP23, UTP25, UTS2B, VARS1, VARS2, VASN, VAT1, VCAN, VCL, VMA12, VMA22, VPS16, VPS26C, VPS36, VPS9D1, VWA8, WASHC3, WDR12, WDR55, WDR6, WDR90, WHAMM, WHR1, WNT10B, WNT2B, WNT3, WNT7A, WWP2, XKR6, XPNPEP1, YIPF4, YPEL1, ZBTB10, ZBTB22, ZBTB32, ZBTB45, ZCWPW1, ZDBF2, ZDHHC11B, ZFAND1, ZFAND2A, ZFP41, ZFTRAF1, ZGRF1, ZHX2, ZHX3, ZIC4, ZKSCAN1, ZKSCAN2, ZKSCAN3, ZKSCAN5, ZKSCAN8, ZMAT2, ZMYND12, ZNF100, ZNF132, ZNF142, ZNF169, ZNF174, ZNF18, ZNF184, ZNF23, ZNF253, ZNF256, ZNF276, ZNF324, ZNF346, ZNF391, ZNF436, ZNF490, ZNF506, ZNF566, ZNF577, ZNF594, ZNF626, ZNF639, ZNF646, ZNF696, ZNF768, ZNF774, ZNF786, ZNF790, ZSCAN26, ZSCAN31, ZSCAN9, ZSWIM7, ZSWIM8

Column: pbio.3002782.s010.xlsx-Table_S4-Gene_Ensembl_ID
Genes (1301): AARSD1, ABCB9, ABCC4, ABCC5, ABCF1, ABCF2, ABHD12, ABHD15, ABHD16A, ABI2, ABI3BP, ABL2, ACADVL, ACAT2, ACBD6, ACOT2, ACOT4, ACOT6, ACP2, ACSS2, ACTR1A, ACTR1B, ACTR3B, ACTR5, ACVR2A, ADCK2, ADD3, ADISSP, ADORA2B, ADRA2B, AFF1, AGFG2, AGMO, AGRN, AKAP10, AKIP1, AKIRIN2, AKR1A1, ALG5, ALKBH5, ALPK1, ALX4, AMDHD2, AMH, AMT, ANKAR, ANKIB1, ANKRD36, ANKRD42, ANKS1A, ANXA2R, AOC2, AP3B2, APBB1IP, APEH, APOBR, AREL1, ARF4, ARHGAP12, ARHGAP27, ARHGAP39, ARHGEF7, ARIH2, ARL16, ARL17A, ARL3, ARL4D, ARMC7, ARMH2, ARMH3, ARMS2, ARPC5, ARTN, ARV1, ARVCF, ASB13, ASB8, ASGR1, ASNSD1, ASPHD1, ASXL1, ATAD2B, ATAD5, ATE1, ATF7, ATG5, ATN1, ATOX1, ATP2A1, ATP2A3, ATP2B1, ATP5MC1, ATP5MC2, ATP5MK, ATP6V1G2, ATP9A, AZGP1, B3GALT4, B3GAT3, B4GALNT1, B4GALT2, BAG6, BAHCC1, BAIAP3, BANK1, BATF3, BBC3, BBS7, BCL2, BCL2L1, BEND5, BEND7, BICC1, BICD1, BLTP1, BLTP3A, BMP4, BNIP3, BOC, BOLA2, BORCS6, BRD2, BRD3, BRICD5, BRSK2, BTBD18, BTBD19, BTN1A1, BTN2A2, BTN3A2, BTN3A3, BTNL2, C1orf159, C21orf91, C22orf23, C22orf31, C3orf62, C4B, C4orf46, C5orf34, C8orf82, CABIN1, CABLES2, CABYR, CACTIN, CALHM2, CALR, CAMKV, CAMTA1, CAPG, CAPN1, CAPZA1, CARF, CASP5, CASTOR1, CBFA2T2, CC2D1A, CC2D1B, CCDC137, CCDC152, CCDC157, CCDC17, CCDC171, CCDC43, CCDC71, CCDC88C, CCDC90B, CCM2, CCN6, CCNB1IP1, CCNC, CCND2, CD300A, CDC20, CDC42BPA, CDC42SE2, CDC50B, CDH11, CDH26, CDHR2, CDK18, CDK2AP1, CDK5RAP3, CDKN2AIP, CDKN2C, CELSR2, CENPE, CENPV, CENPW, CEP250, CFAP119, CFAP68, CFAP74, CHIC2, CHMP1A, CHMP6, CHP1, CHRNB1, CHST10, CHST12, CIAO1, CIB2, CILP2, CIPC, CISD2, CKAP2, CKB, CLCNKB, CLN3, CLOCK, CLSTN1, CLYBL, CMTR2, CNIH4, CNNM2, CNOT6L, CNOT9, CNPY4, CNTN2, COBL, COG4, COG8, COMMD7, COPA, COPS4, COPS6, CORO1C, CORO6, CORO7, COX4I2, COX6B1, CPEB1, CPSF3, CPSF4, CRACDL, CRACR2A, CREB3L4, CREBL2, CRHR1, CRTAC1, CRYAB, CRYBA1, CSH2, CSKMT, CSNK2B, CSPG5, CTNNB1, CTNND1, CTPS1, CTSB, CUBN, CYB561, CYP21A2, CYP27A1, CYP2J2, CYP39A1, CYP46A1, CYP51A1, CZIB, DAB2IP, DAG1, DALRD3, DAND5, DAPK3, DBNDD1, DCAKD, DCC, DCLK2, DDAH2, DDX11, DDX19B, DDX46, DDX6, DEAF1, DEFB134, DEGS2, DENND5A, DERL3, DESI1, DHX32, DHX8, DIP2A, DIP2C, DLGAP3, DLL1, DMRT3, DMTN, DNAAF9, DNAJC2, DNAJC5, DNMT3B, DOC2A, DRAXIN, DRC12, DRC2, DSCAML1, DSTYK, DUSP15, DUSP19, DYDC2, DYNLL1, DYRK1B, E2F1, E2F5, ECH1, ECSIT, EDEM2, EEF1AKMT2, EEF1G, EEF2, EFCAB5, EFEMP1, EFL1, EGFR, EGLN2, EHMT2, EIF2AK1, EIF2AK3, EIF3C, EIF3CL, EIF4A1, EIF4E2, EIF4EBP1, EIF4EBP3, EIF6, ELF2, ELL, EMC1, EMCN, EML3, ENDOD1, ENKUR, ENTPD6, ENTREP3, EPB41L1, EPB41L5, EPHX1, EPHX2, EPS15, ERBB3, ERCC6, ERCC6L2, ESPL1, ESRRA, ESYT3, ETV7, EVI2A, EXOC3, EXOC3L4, FADS1, FADS2, FAM111A, FAM117B, FAM120AOS, FAM120B, FAM131C, FAM167A, FAM178B, FAM221A, FANCA, FANK1, FARP2, FARSA, FASTKD5, FBLN7, FBXL2, FBXL22, FBXO31, FBXW7, FBXW8, FCHO2, FDFT1, FDXACB1, FGD6, FGF11, FGF17, FGFRL1, FHIP2B, FKBP11, FKBP1A, FKBPL, FMC1, FMNL1, FNIP1, FNIP2, FOCAD, FOXN2, FOXN4, FOXO3, FOXRED1, FPGS, FRAT1, FRAT2, FRMD8, FSCN2, FTO, FTSJ3, FURIN, FXYD2, FXYD5, FZD7, G6PC3, GAL3ST2, GALK2, GALNT2, GALR3, GANAB, GATAD1, GATAD2A, GCAT, GDF5, GDPD3, GIGYF1, GINM1, GINS1, GJC3, GK5, GKAP1, GLB1L3, GLCCI1, GLI4, GLMP, GLT8D1, GNA13, GNB4, GNPTAB, GOLGA6L9, GOSR2, GPATCH1, GPNMB, GPR135, GPR55, GPR75, GPRC5B, GPT, GPX3, GRM1, GRN, GTF2A1, GTF2H4, GTF3C4, GTPBP3, GUK1, H1-0, H1-2, H1-7, H2AC6, H2BC11, H2BC4, H2BC5, H3C6, HAPLN4, HARS1, HARS2, HAUS4, HAUS8, HCRT, HEATR3, HELZ, HES7, HEY2, HFE, HGS, HHIP, HID1, HINT1, HINT3, HIP1R, HLA-B, HLA-C, HLA-DQA1, HLA-DQA2, HLA-DQB1, HLA-DQB2, HLA-DRA, HLA-DRB1, HLA-DRB5, HLA-G, HMOX2, HOOK2, HOXB2, HOXB3, HPGDS, HPR, HSD3B7, HSPA1L, HTR1D, HTR2B, HTRA3, HYAL2, HYAL3, IFNE, IFT27, IFT88, IGFBP3, IHO1, IK, IL17RD, IL17REL, IL23A, IL25, IL34, INA, INHBC, INKA1, INO80, INO80E, INPP5F, INTS5, IP6K2, IPPK, ITGA1, ITGA3, ITGB5, ITIH4, ITPKC, ITPRIPL1, JAK1, JKAMP, JMJD7, JSRP1, KANK2, KANSL1, KATNA1, KBTBD2, KCNJ12, KCNJ3, KCNK4, KCTD13, KCTD15, KCTD20, KCTD3, KDELR3, KDM4B, KIAA1586, KIAA1614, KIF2C, KIF3A, KIF3B, KIFC2, KL, KLF1, KLHDC1, KLHDC8A, KLHDC8B, KLHL17, KLHL7, KMT2B, KMT5A, KMT5B, KNOP1, KPNB1, KRTAP5-5, KRTCAP2, KTN1, L3HYPDH, L3MBTL3, LAMC1, LAMTOR4, LARP6, LASP1NB, LAT, LATS1, LAYN, LEMD3, LGALS13, LHPP, LIMD2, LIMK2, LIN28B, LIN54, LIN7C, LLGL1, LMBR1L, LMF1, LOC122455342, LONRF2, LRCH4, LRRC14, LRRC20, LRRC37A, LRRC37A2, LRRD1, LSM12, LTBP1, LUZP1, LY6G5B, LY6G6C, LYPD1, M6PR, MAD2L2, MADD, MAP1B, MAP1LC3A, MAP2K7, MAP4K4, MAPK11, MAPK3, MAPKBP1, MAPRE1, MAPT, MARCHF4, MARK1, MAT1A, MBD3, MBLAC2, MC1R, MCM3AP, MCM4, MCPH1, MCU, MDC1, MDN1, MEAF6, MECR, MED13, MED19, MED8, MEF2C, MEI4, MEIKIN, MEIS3, MEMO1, MEPCE, MFAP2, MGA, MGARP, MGST2, MGST3, MICA, MICALL1, MICU1, MIF4GD, MINDY1, MINDY4B, MKNK2, MLLT10, MMACHC, MMEL1, MMP21, MMP24OS, MMUT, MN1, MNT, MOG, MOS, MOV10L1, MPDU1, MPHOSPH6, MPHOSPH9, MPP2, MRC2, MRNIP, MRPL1, MRPL20, MRPL21, MRPL43, MRPL48, MRPL55, MRPL9, MRPS21, MSH5, MSH6, MSRB3, MST1, MST1R, MSX1, MTF1, MTFP1, MTMR11, MTMR2, MTMR3, MTMR9, MTOR, MTUS1, MUC1, MUC4, MUTYH, MYADML2, MYBPHL, MYCL, MYG1, MYH15, MYLK2, MYO15A, MYO9B, NAB1, NADK2, NAGS, NAP1L5, NBEAL2, NBR1, NCAPG2, NCKIPSD, NCOR1, NDST2, NDUFA2, NDUFAF3, NECTIN3, NEFM, NEK10, NEK4, NEU1, NEUROG2, NF1, NFATC2IP, NFATC3, NFATC4, NFIA, NFS1, NHLH1, NICN1, NINL, NKIRAS1, NLRC4, NME4, NMT1, NOA1, NOB1, NOC2L, NOL4, NOL4L, NOP14, NPC1, NPEPPS, NPFF, NPIPA1, NPIPA2, NPIPA5, NPIPB12, NPIPB13, NPIPB6, NPIPB7, NPIPB9, NPLOC4, NR1H3, NR4A2, NSF, NSRP1, NT5C2, NT5C3A, NTAN1, NUB1, NUBP2, NUFIP2, NUP42, NUP43, NUPR1, NYAP1, OCIAD1, OGFOD2, OIT3, OMG, ORC4, ORMDL1, OSBPL1A, OSBPL6, OSGIN1, OXTR, P4HA2, P4HA3, P4HTM, PABPC1, PACS1, PAGR1, PAK1, PAM16, PAPOLG, PARD6B, PARP8, PARPBP, PATZ1, PAWR, PBX2, PBX3, PCDHA1, PCDHA10, PCDHA13, PCDHA2, PCDHA3, PCDHA4, PCDHA7, PCDHA8, PCDHB8, PCDHGA5, PCDHGB2, PCGF6, PCK2, PCNT, PCOLCE, PDCD10, PDCD11, PDCD6IP, PDE8B, PDXDC1, PEAK3, PERM1, PEX16, PFAS, PFN4, PGPEP1, PHF20, PHLPP2, PIAS4, PICK1, PIGL, PIGS, PIK3CD, PIK3IP1, PILRA, PILRB, PIP4K2A, PISD, PITPNM2, PIWIL2, PKDCC, PLA2G4B, PLA2G7, PLAG1, PLCD4, PLEKHA1, PLEKHB2, PLEKHF2, PLEKHM1, PLEKHN1, PLS1, PODXL2, POLA2, POLDIP2, POLE3, POLN, POLR2B, POLR2F, POLR2G, POLR2J2, POR, PPFIA1, PPIA, PPIL2, PPIL4, PPM1A, PPP1R18, PPP2CA, PPP2R3A, PPP3CC, PPP4C, PPP4R1, PPP4R3A, PRDX1, PREX2, PRIM1, PRKAR2A, PRMT1, PROCA1, PROCR, PROK1, PROSER3, PRR13, PRR14L, PRR15L, PRSS3, PRXL2B, PSMA3, PSMB5, PSMC3, PSMC3IP, PSMC5, PSMD1, PSORS1C1, PSORS1C2, PTGDR2, PTGFRN, PTK2, PTPA, PTPN13, PTPN3, PTTG1IP, PUS10, PUSL1, PVRIG, PXK, QRICH1, RAB1A, RAB24, RAB3B, RAB40B, RAB5C, RABEP1, RABEP2, RABGAP1, RAD21, RADIL, RAET1E, RAET1G, RAP1A, RARS2, RASA1, RASA4B, RAVER2, RBBP5, RBM23, RBM39, RBM48, RBP7, RECQL4, RELN, REST, RETREG3, RETSAT, REV3L, RFT1, RFTN2, RFX7, RFXANK, RGS9BP, RHEBL1, RHPN2, RILPL2, RMC1, RNASEH2B, RND2, RNF11, RNF111, RNF123, RNF175, RNF185, RNF215, RNF227, RNF34, RNF39, RNF40, RNFT2, RPA3, RPIA, RPL10A, RPL13, RPL15, RPL23A, RPRML, RPS18, RPS20, RPS26, RPS27, RPS6KA1, RPS6KL1, RPUSD2, RRP12, RSPO2, RSPO3, RTBDN, RUMY2, RUNX1T1, RUNX2, S100PBP, SAE1, SAP25, SAPCD1, SAR1B, SBNO1, SCAP, SCARB2, SCG2, SCMH1, SCUBE2, SDHB, SEC14L2, SECISBP2L, SEMA4C, SEMA4G, SENP3, SEPTIN1, SEPTIN11, SERHL2, SERPINI1, SERPINI2, SETD1A, SETD2, SETDB2, SF3A1, SF3B1, SF3B3, SFI1, SFMBT1, SH2B1, SH2B2, SH2D7, SHBG, SHISA5, SHKBP1, SHPRH, SIGLEC11, SKP2, SLC12A5, SLC16A10, SLC16A14, SLC16A8, SLC17A9, SLC18A3, SLC25A24, SLC25A30, SLC26A1, SLC26A11, SLC27A3, SLC27A5, SLC27A6, SLC2A12, SLC33A2, SLC35A4, SLC35D4, SLC35G5, SLC35G6, SLC39A1, SLC39A12, SLC39A4, SLC43A2, SLC43A3, SLC44A3, SLC4A11, SLC4A7, SLC4A9, SLC5A11, SLC60A2, SLC68A1, SLC7A7, SLC9B1, SLF1, SLFNL1, SMARCAL1, SMCR8, SMG6, SMG7, SMPDL3B, SNAI1, SNAPC2, SNAPIN, SNF8, SNRPC, SNX11, SNX31, SNX7, SOCS6, SOX15, SP1, SP4, SP7, SPACDR, SPATA2, SPATA33, SPDYE3, SPDYE6, SPEF1, SPINK8, SPIRE2, SPMIP2, SPOUT1, SPPL2C, SPPL3, SPTY2D1, SQSTM1, SRA1, SRCAP, SREBF2, SRP19, SRR, SRRM3, SRRT, SRSF9, SSH2, STAB1, STAG3, STBD1, STIMATE, STK17A, STK31, STOM, STON2, STRADA, STX1B, STX4, STX6, STYXL1, SUFU, SUGP1, SULT1A1, SULT1A2, SULT1A3, SUOX, SUPT6H, SUSD1, SYNJ1, SYT14, TAGLN2, TAGLN3, TAOK2, TAPBP, TARBP2, TARS2, TBC1D24, TBC1D2B, TBL1XR1, TBX6, TCF19, TCF7L1, TCFL5, TCHP, TCN2, TDRD12, TDRD5, TENT4B, TES, TESC, TESK2, TET1, TEX9, TFDP2, TFR2, TGIF2, TGOLN2, THAP4, THAP9, THNSL1, THSD1, TICAM2, TIE1, TIRAP, TLR2, TLR5, TM6SF2, TMC1, TMCC2, TMCO6, TMEM102, TMEM106A, TMEM120A, TMEM125, TMEM127, TMEM165, TMEM179, TMEM185B, TMEM219, TMEM258, TMEM41B, TMEM60, TMEM69, TMEM81, TMX4, TNFRSF14, TNNC1, TNPO1, TNPO2, TNXB, TONSL, TPCN2, TPX2, TRABD, TRABD2B, TRAF4, TRANK1, TRAPPC1, TRAPPC3, TREH, TRIM21, TRIM63, TRIM8, TRIOBP, TRIT1, TRMT11, TRMT61A, TRMU, TRPC1, TRPC4AP, TRPS1, TSC22D4, TSPAN10, TSPOAP1, TSSK6, TTC16, TTC19, TTC34, TTC39A, TTLL4, TTLL6, TTLL9, TUBA1B, TUBG1, TUBG2, TUFM, TUFT1, TWNK, TXNL4B, UBAP2L, UBE2D3, UBE2Q2, UBE2R2, UBE2Z, UBOX5, UBXN2A, UBXN2B, UCHL3, UCKL1, UCN2, UCP2, UFSP1, ULBP2, UMAD1, UMPS, UPK1A, UQCC1, UROS, USO1, USP13, USP16, USP37, USP4, UTP23, UTP25, UTS2B, VARS1, VARS2, VASN, VAT1, VCAN, VCL, VMA12, VMA22, VPS16, VPS26C, VPS36, VPS9D1, VWA8, WASHC3, WDR12, WDR55, WDR6, WDR90, WHAMM, WHR1, WNT10B, WNT2B, WNT3, WNT7A, WWP2, XKR6, XPNPEP1, YIPF4, YPEL1, ZBTB10, ZBTB22, ZBTB32, ZBTB45, ZCWPW1, ZDBF2, ZDHHC11B, ZFAND1, ZFAND2A, ZFP41, ZFTRAF1, ZGRF1, ZHX2, ZHX3, ZIC4, ZKSCAN1, ZKSCAN2, ZKSCAN3, ZKSCAN5, ZKSCAN8, ZMAT2, ZMYND12, ZNF100, ZNF132, ZNF142, ZNF169, ZNF174, ZNF18, ZNF184, ZNF23, ZNF253, ZNF256, ZNF276, ZNF324, ZNF346, ZNF391, ZNF436, ZNF490, ZNF506, ZNF566, ZNF577, ZNF594, ZNF626, ZNF639, ZNF646, ZNF696, ZNF768, ZNF774, ZNF786, ZNF790, ZSCAN26, ZSCAN31, ZSCAN9, ZSWIM7, ZSWIM8
